Paper: PMC12266264
Gene lists read by software from the paper's tables and supplementary files (Rummagene). Names were converted to human gene symbols, whatever the organism studied; row order is not kept.

Column: mmc1.pdf-0-Gene
Genes (15): C7, CLU, C8B, CFB, CFD, C5, CD59, CFI, C8G, C4B, C8A, C9, C6, C3, CFHR2

Column: mmc1.pdf-1-Gene
Genes (31): C9, CD55, CFHR2, CD93, C8B, MASP1, C5, CFI, C7, MASP2, C1R, C8G, CFP, CLU, CFHR3, C3, CFHR5, C2, SERPING1, CFHR4, C1QC, C6, CFH, C4B, CFD, C8A, C1RL, C4A, CFHR1, CD59, C1QB
